Source: Rummagene, which extracts columns of genes from supplementary tables. Genes are given as human symbols even where the study used another organism, and not in the table's order.

Genes (1281): NRP1 KDM1B CTSA VPS35 MBNL2 FRRS1 KHSRP CD55 CAMKK2 RPS28 ARMH3 ARF4 RPS13 LTBR RAP1A RMND5A GNB1 ZNF362 SRGAP1 NIN TMEM126B CYREN IFIH1 GOSR1 SLC16A1 RPL3L SIKE1 IFI44L GSK3B SPAG9 PEX2 SPCS3 MYNN RCN1 STRN GPHRB NSD3 RAB1A CCDC183 OXSR1 FOXN2 GPRIN3 NDUFB6 EML4 CTSC ARID5B IPO9 PHF3 TXLNA LRCH3 WNK1 ARFGEF2 FHIP2A PDK1 FBXL14 ARHGEF7 UGGT2 EXOSC1 F2RL2 CDC42EP1 CBY1 H4C13 ATP6V0E1 FERMT2 DIAPH3 GANAB PITHD1 PHKG2 SHISA3 IGF2R H1-4 SLC30A9 PRIM2 AOPEP SUPT6H RPS19 ARID2 EHD4 SPTBN1 COX17 COL6A1 AHCYL1 APLP2 PHF20 RNF141 SSR2 SKP1 CALCOCO2 PSMC2 ZNF417 TGFB1 SF3B6 USP36 PPIB GPNMB PFKL TMED4 TSPAN3 PLXDC2 PPP1CA MLF2 DCAF13 EIF4A1 CAPNS1 CHD6 ITM2B DPY19L1 H2BC12 EFTUD2 PPP1R11 USO1 CCDC14 ANGPT1 SMARCA4 EIF2S2 ZC2HC1A C11orf58 DDX10 HNRNPK ATP5MC2 SLC4A7 KAT6B DMAC2 PACS1 HES1 STAG2 ARHGAP42 ANXA1 M6PR RPL4 RARA ZMYND8 SAP30 COX8A SMC1A NKTR ATG3 CNOT6L SLC6A9 DIAPH1 ZNF100 TIMM23 SCAF4 PTP4A1 ITFG2 DEK APP G6PC3 ERGIC3 CZIB MORN1 URI1 SERINC3 IER3 COX20 TOR1A POLR3H STT3A CYBRD1 CAMK2D EIF4EBP2 TAPT1 BPNT2 ARHGAP18 RPL5 POLR3B HPRT1 MCFD2 DYNC2H1 CMTM6 SMAD5 HOOK3 CDK19 NREP H2AC8 ZNF407 MFN2 ATXN2L HIPK1 RAB6A PDXDC1 PIKFYVE SYF2 RBL1 RBM34 FBXW2 TEAD1 NUCB1 ANTXR1 TSLIG3B NCOA3 NDUFAF5 SUZ12 YWHAE FILIP1L ARRB2 PLP2 SSBP1 HAT1 SSBP2 ERP44 SOX4 HSD17B12 MECOM CGGBP1 CCDC91 SRSF6 PSEN1 P4HB UBA1 LRRC59 NDUFAF8 SMARCA1 TYMS PER3 SMCHD1 POFUT1 RIC1 PHF20L1 NCBP1 CLDN11 MKLN1 DNAJC13 IWS1 TMEM109 MAGT1 SMC3 RIOX2 MTDH ASPH G3BP1 CMPK1 NUMB ELOVL5 CCDC34 LAMC1 GBF1 WDR33 WARS1 TPP2 NCOA7 HSPA1B MTCH2 SRSF1 ZNF880 RDH11 AGFG1 PSMF1 TRIM44 ZFP36L2 EIF2S3 ZMYND11 MANEA H4C3 NFYC ZNF254 ZCCHC7 TIMP1 RPLP2 ATP5F1A MYL12A AXL SND1 POM121 GLRX3 CARMIL1 RNF168 NDUFA7 TFB2M PRKAG1 ECH1 GTF3C3 LGALS3 FBH1 LRIG3 VAPB OSMR SMIM7 TGFBR1 RPS11 PDCD4 PKD1 GFI1 ARIH1 TRAF3IP2 MGA SEC23B WDR43 FLT1 CCAR2 DCAKD TXN MACF1 LUC7L PRKCI GIT2 TLE5 UBR4 SNRPB2 YIPF3 ZBTB33 NABP1 ATP5MF GNG12 VRK3 COLGALT1 AMD1 UQCRC2 AHR STXBP3 HEATR5B SNRK NUPR1 GSTP1 ZNF292 NF2 TMED5 SLC25A11 UBQLN1 ITSN1 TAF8 ZNF283 TTC9C BECN1 PDLIM5 USP25 IFI44 TIMM17B MT-CO1 LSAMP PPP2R5C ATF2 CALR TFPI2 NRAS TPMT SMG1 BRIX1 ATRN TNPO2 EIF2AK2 ANKMY1 GABARAP PGLS SPRING1 PTPN11 PTBP3 MRPS2 SVEP1 CPPED1 STOML2 TMX3 FBXO4 LMO7 POLR3A MAX STMN1 DVL3 FKBP10 USP10 TUBA1B VPS13B ACTR3 PLK1 HERPUD1 CCT3 HNRNPUL1 STT3B CAPZA2 CYYR1 ASTN2 C6orf89 ESYT2 PRCP CFAP68 ITGBL1 FOS MRPS27 DTD1 DDX52 PTPRS LATS1 ROCK1 DDX17 PHAF1 ZNF507 KANSL3 WARS2 RIPK2 DNAJC4 SLC39A9 DIP2B ACTG1 RCC1L SEMA6D UGGT1 CNOT9 DNAJC7 TAB3 SRI ACTN4 POLR2L METTL2B ACAT1 FAM120AOS DR1 PKM RAB5C NUB1 CCDC90B BRK1 EGFL7 POLR2J3 HNRNPR COG3 TBC1D7 BLTP1 KIF13A MAPKAPK5 TP53 PIGT TPM1 PPP5C FAM117B PDIA4 RAB11B PPP2R2B SPATS2 INIP CDK17 METTL5 RBMX FOXP1 ANKRD52 ATL3 HSPA8 ATP2C1 HPF1 CCDC47 CCDC88A NEK1 FBXO22 PHF14 CNTNAP3 SLC38A10 DDX50 DHX30 SART3 NR2C2 ZKSCAN8 MT-CO2 CNOT7 RERE GFM1 C5AR1 SPDL1 RPS6KB2 PWWP2A INTS14 SRSF11 BRD3 TKTL1 HSPA4 PABPC1 PAPOLG CCNG2 CKAP2 SPARC ARSB PAICS CDC50A RAC1 NLN ANAPC11 SLK SOX13 PRR14L PSMD8 MAP3K2 PCOLCE MAPKAP1 TNFRSF10B POLK CMTM7 STAT1 PCNX1 SORT1 PAFAH1B1 HSPA9 VPS8 TSPYL1 AVL9 RPL13 PGRMC1 MLLT3 MKRN2 ABCA1 ZBTB38 SEC22B DCTN5 FN1 EZR STAU2 ZNF236 VPS29 TMEM230 STIM1 RASAL2 PUM3 XTBD1 SRGAP2 MLLT1 ALDH1L2 CCND2 SOCS4 KDSR CSNK2A2 IMMP2L DNAJC2 ATP2B4 MCCC2 TOR1AIP1 WSB1 SKIC3 PHLPP1 SEMA3C RFTN1 DYNC1H1 CHML MRPS21 VIM KMT2A IREB2 ST7L ZNF138 BMP2K PRKAA1 MAP3K20 LRP1 COQ10B DDX6 ADAM23 NDUFA6 VPS41 TCEA1 MAGEA8 N4BP1 PLXND1 STRADA RPRD1A SFPQ PFDN6 EEF1A1 SAE1 TOR1AIP2 ACLY HSP90AB1 HSPA5 ANGEL2 STX8 MPDU1 PDIA6 ATP5PD ZNF134 RUNX2 SAMD4B CHMP1B SERPINE1 PRDX1 PRKD3 ATF6B HEXA RNF216 XRN1 TMSB10 PSAP MDFIC ZNG1B TNPO1 LRPPRC FKBP9 RRM1 ARHGAP35 NCOA2 PFN1 PPP1R7 CD59 COPA SMC4 TPT1 APH1A SLC2A1 SLAIN2 PRMT1 ERRFI1 SLC19A1 PRKCSH PTPRG LOX AGK TRIQK C18orf21 HSDL2 WRNIP1 HP1BP3 EIF4B DPYD MATR3 HNRNPC WTAP N4BP2L2 SYNRG VCL SNRPN BLID GTF2H5 RAD23B RUVBL2 FADS2 PPHLN1 RNF5 ACSL4 PSMD6 RPS2 H3C11 BABAM2 POLDIP3 SLC3A2 BCL2L13 TAF15 WNT9B RBAK FTL CMTM3 TRAM2 SLC35F5 RAN HNRNPDL SRPRA AGO2 AP4E1 CHD3 AGAP4 SREK1 TUSC3 IGF2BP3 SBNO1 TRAPPC2 PCCB STRAP PLAA CDV3 U2AF2 GOLM1 PIGK FAR2 UBA52 DST VDAC3 CRTAP DAB2 BNIP3 SMARCC2 UBA3 RAB7A ATM ELP3 USPL1 EPHA7 FNIP1 CDON PMP22 DESI2 ERG28 COL8A1 SREBF1 ARMC8 ACOX1 CSF1 IVD HECTD1 VGLL3 MAF GOLM2 RASSF8 METAP1D PLOD1 MED14 SLC7A1 RPL11 SPATS2L USP9X NSF CCNY H3C1 RBM8A TERF2 TAF13 POFUT3 ZDHHC2 MACROD1 MAPRE1 RSU1 ZNF37A H2AC16 IPO11 ATP6V0A1 KLHDC3 TAF9B SCPEP1 CBR4 FKBP7 RPS15 MFAP3 MTHFD1L RBSN BNIP3L RPE UBIAD1 FGF8 CCDC124 GNA13 RPS24 ABI1 B4GALT2 ZNF611 AKAP12 TMEM138 HERC4 NFATC3 SPG11 IFI16 FASTKD2 INTS4 ARPC5 DDR2 OST4 ACAA2 ZNF24 MAPK1 MFGE8 INTS10 LDB1 SRD5A3 EXOSC10 SULF1 FSCN1 BTRC CSNK1A1 COL1A2 ANAPC7 BCL10 NRG1 HNRNPM MEN1 CAPRIN1 TEX10 TUBG1 SPAG16 ZBED6 UBE4B EDNRA ASS1 YWHAZ LIFR ZNF264 CALU MAP3K11 WDR3 SELENOT USP53 CDC123 ZNF207 HGSNAT NDUFS4 MT-ND6 ADGRL2 PRKAR1A YTHDF3 JRK XPO4 FKBP15 SLC38A2 DDX3X BUB3 PAPOLA SPIN1 DDX19B ITGB1 TIA1 LMAN1 PCNX4 RPL10 LCORL NID1 ZNF674 OSBP GOLIM4 RANBP1 HNRNPUL2 VCP TCAIM AKAP8L CCDC6 FBL NUP153 CA5B TMEM64 RAPH1 DDX42 MBTPS2 FARSB CYB5R1 PPP2R5A FGFR1OP2 FARP1 TBL2 CTNNB1 WDR19 ATP6V0A2 CITED2 MDM2 ATP6AP2 ATP6V1H OSBPL1A KLF3 ANPEP MYL9 CD151 PCYOX1 ATP6V0C PIK3C3 SIAE MKX KDM5B QKI NOB1 TIMM50 PDS5B THADA NOMO3 DOCK10 ENPP1 AKIRIN1 SYTL2 UCHL5 ACP1 TMTC3 KLF12 PGD PNN KPNA4 PHC3 GART ARNT PEA15 MBNL1 H4C11 TM9SF4 LIMS1 SLC39A14 PTMS CACUL1 LYST GPR157 VKORC1 GTF2I RAB8A BBX DHX8 UHMK1 CBX3 FAF2 THBS1 HBP1 BCAP31 GTF2H1 EIF5 PHAX UBE2W ZFC3H1 RPS9 LPP RHNO1 ENAH CILK1 ZNF605 ZNF33A RO60 DHX36 RECK HEATR1 EEF1G TBC1D1 SIRT5 NT5DC2 EEF2 UBE3C SUPT7L TTC3 COA1 RUNX1T1 KMT2C PIAS1 UBXN4 SERBP1 NDUFA2 CNOT1 PAIP2 UACA UBE2I INTS6 DTWD1 DVL2 ELK4 VEGFC RNH1 CRKL PARVA RNF180 HM13 IDH3G SYT11 GOLGA8A BSG CANX HNRNPH3 SOS1 UBE2H REPS1 SLC39A7 PDLIM7 SMYD2 ATXN1 CEP95 PGK1 SSB UBA6 RHOQ FCHSD2 GNB4 TFDP1 FGD6 H2AJ GTF2A1 ALCAM GLI4 KRIT1 LLPH EHD2 REXO1 MCL1 SAXO2 EIF1 FFAR1 TNRC6A ZFTRAF1 GLG1 H4C8 GIGYF2 TTF2 SF3A2 APOBEC3C TMEM50A CFLAR ZNF780B SCAF11 HIPK3 FAM120A NADSYN1 SAMD5 MAN1A2 ZNF740 EPB41L2 DCBLD2 MDM4 RAB5A PRSS12 SHC1 QSER1 GHITM ZNF17 MTHFSD CCNI TMBIM4 PSIP1 MRC2 FAABTP SEC23IP PLXNA1 EIF4G3 EIF2AK1 BHLHA15 BKGD H3C7 NIFK CDKAL1 SRC GAL COPS9 PPP2CB BANF1 ENG CTSZ CYS1 NUDT21 G6PD PHF6 SSR1 SNAI2 BBS9 ILF2 MTMR10 NSMAF RUFY2 TXNRD1 LSM12 LY6E CASP8 TAOK1 YBX1 COPS3 BMPR1A ERO1A HSP90B1 CTNNA1 MRPS18A PMS1 CBLB SMAD4 NFIA TMTC4 CCNA2 SEC62 LGALS1 HMGA1 NUDT3 TRIM25 CCDC122 NSL1 NOP56 NAA35 PALLD GGNBP2 BEND7 NUMA1 ARHGDIA CCSER2 FKBP4 CYRIB SPICE1 RBM26 THRAP3 LSG1 GRSF1 MTA2 PTBP1 PSENEN CSDE1 RNF130 ZFYVE16 RBMS3 GNS RC3H1 HINT1 IFT122 ARHGEF12 G3BP2 MEX3C ZNF460 PTK7 SLC31A1 COTL1 BLZF1 SMARCD1 FUS EMSY TADA3 ZNF639 RHOA SERPINB6 TRA2B MACROH2A1 CCNT1 F2RL3 ZC3HAV1L ZGRF1 ACTR2 TM2D1 ATP5F1B ELL2 SP1 CASP4 HSD17B4 CNKSR3 SESN3 SCML1 TRAPPC1 ZNF277 VPS35L RAVER2 AP2B1 VPS45 BGN FNDC3B RBM18 CCDC82 CYB5R3 MTA1 NOP10 KCNQ5 TMEM59 ACTA1 SAFB H4C4 PTK2 USP42 ZNF808 SLC30A5 EIF3K LARP1 FARP2 DOCK5 RPN2 BLTP2 UTP15 PICALM PNRC1 PKN2 DSE EMP1 SRRM2 CARF NFIX ATXN10 NAALADL2 TRIM24 CDC42BPB NBR1 LTAP1 TTLL5 EMP2 VEZT H2BC14 EGR1 TAB2 SSH2 RPN1 MOCS1 ARF6 SAMHD1 IL6ST MYSM1 DDX19A ATP2A2 PLOD2 SAP18 NCLN HSPB1 PAFAH1B2 ZBTB1 UBAP2L CCNK NFKBIZ DYM LAPTM4A SSR3 FIP1L1 PRRX1 ADAM22 SUPT20H WIPI2 DMTF1 PPP4R3B NT5E CENPF PMPCB CLN6 SYNCRIP LMAN2 LANCL1 MAPK1IP1L AAAS PARP14 ARF1 RAP2A ITM2C H4C5 ANKRD36 QPRT GPBP1L1 POMK IST1 ANXA2 POLR2B DYNLRB1 NACA2 P4HA2 QTRT2 GLS H2BC9 E2F4 ATRAID CFAP97 ZNF461 CLEC2B PLPP3 MTREX CDC42 BTBD2 MGST1 RALGAPA1 GTPBP10 GRIK2 IPO7 OTUD4 PRDX2 EFEMP2 PPFIBP1 TRAM1 HNRNPF FKBP8 ATP5PO ELAC2 BLTP3B CEPT1 PXK MBTD1 PTCH1 SMIM14 GAB1 RP2 DCAF5 TECR PSMD11 PPP2R3C EFNA5 NFE2L2 EIF4G2 TMEM135 ATF7IP NUDT14 METTL15 TOP1MT TENT2 ZNF664 EMC10 TUBB NUP54 NSUN4 CTTN TXNL4A CAND1 UCHL1 FXR1 USP48 TENM3 DAD1 FCF1 EMD CLTA PGRMC2 CAMKMT SEMA5A PFDN4 CHM B2M UBR2 MCM9 RBM17 SBNO2 CUL3 TPM4 POLR1E EMC3 ZNF814 MARCKS KIAA0513 DPY19L4 PLD3 AAMDC
Column: ACEL-20-e13281-s002.csv--Gene_Symbol
Caption: in the old astrocytes compared to young. Pathway analysis of these 1298 transcripts (Table **S3**)  TableS3  Click here for additional data file

Paper: PMC7811849
